Paper: PMC5543365
Source: Rummagene, which extracts columns of genes from supplementary tables. Genes are given as human symbols even where the study used another organism, and not in the table's order.

Column: 2611062.nxml--Models
Caption: (Month), BMI and the modified Charleson comorbidity index score (MCIS) are presented in Tables **Table 3**  Fixed effect estimates for models of daily activity minutes and daily activity countsLTp (LRT)95% low95% highMTLFMFLSMSAC
Genes (6): LTA, ASAH1, MTR, MCAT, LTF, LIAS
